Paper: PMC7310421
Gene lists read by software from the paper's tables and supplementary files (Rummagene). Names were converted to human gene symbols, whatever the organism studied; row order is not kept.

Column: 12885_2020_7088_MOESM3_ESM.xlsx-HOXA10_methylation_DMR_exonic-exonic_DMRs
Caption: Additional file 3: Table S3. The detail list of exonic DMRs
Genes (76): MRTFA, CFD, UNC80, CGN, SGSH, TGFBRAP1, LAX1, LMAN2, SEC14L1, RAI1, GPR21, OBSCN, MN1, JADE1, LPAR6, SPATA13, EPHB3, LTBP1, SLC16A3, HOXA9, LSM2, PROB1, AMN, MYH10, SHANK1, DDX17, CAVIN2, ARHGAP22, OR2B6, B3GALT4, MPO, ARHGEF3, LRTM2, CCDC57, CLDN15, SCN8A, COMMD3, TCEANC2, USP36, LAMA3, SKIDA1, SPRED2, SNX10, MEIS1, ZC3H12D, FAM110A, P2RY11, RPS6KA4, ARHGEF4, C12orf42, LNX2, CLXN, TRAPPC9, HOXA10, SFI1, IFITM1, VAMP5, OR11G2, LMF1, ZBTB2, TLCD5, ZNF425, ZNF668, TNPO2, NHERF2, CNDP2, SQLE, CCDC54, C2CD2L, DOK1, TMC8, DERA, NR1H3, SMYD4, TRPM8, LRPAP1
